Gene lists read by software from the paper's tables and supplementary files (Rummagene). Names were converted to human gene symbols, whatever the organism studied; row order is not kept.

Genes (8): ATP5PF, F10, F2, F3, F5, F7, F8, F9
Column: 40478_2018_631_MOESM1_ESM.docx-0-Gen
Caption: amplicon from tail biopsy DNA from the majority of the experimental mice (Additional file **1**)  Table S1. Animals used in the study. *Indicates genotype has been confirmed by sequencing. § indicates genotype has been confirmed by restriction digest. Bold indicates when data from animal is pictured within figure. Geno., genotype; Gen., generation; Pheno., phenotype; NP, no phenotype; MM, mild-to-moderate phenotype; S, severe phenotype; F, female; M, male; mo, month; Fig, Figure; SF, Supplementary Figure; T, Table; ST, Supplementary Table. (DOCX 37 kb)

Paper: PMC6299607
